Paper: PMC7398623
Source: Rummagene, which extracts columns of genes from supplementary tables. Genes are given as human symbols even where the study used another organism, and not in the table's order.

Column: deaa149_supplementary_data.xlsx-1A_-_DE_VOOM-SYMBOL
Caption: non-decidualized hESCs did not affect the response to high-quality ECM or empty control medium (**Supplementary Fig. S1**)  Click here for additional data file
Genes (219): ACBD3, ACVR1B, ADAM10, ADAM19, ADAMTS5, ADM, AGFG1, AMIGO2, ANKS1A, ARFIP1, ARL8B, ARPP19, ARSJ, ATOSA, ATP1B3, ATP9A, B4GALT1, BCL9L, BNIP3L, BOD1L1, BPGM, BRIX1, CBX6, CCN4, CDK13, CDS2, CEMIP2, CEP120, CEP85, CERT1, CHD1, CHRM2, CHURC1, COL1A1, COPS2, COX7A2L, CPD, CPED1, CPT1A, CREBRF, CRK, CRNKL1, CTPS1, CUEDC1, CUX1, DAZAP1, DCAF11, DCBLD1, DDAH1, DENND5B, DESI2, DIAPH3, DLG1, DLG5, DPY19L4, DSP, EIF2AK3, ENTPD4, EPHA2, ERMP1, ERN1, F3, FADD, FAM234A, FARP1, FBXO32, FECH, FEM1B, FHIP2A, FOXN3, FRMD8, FZD4, GGA1, GJA1, GLYR1, GNAI1, GPRC5A, GPX3, GSKIP, HLA-E, HSPA13, HTATSF1, HYOU1, IFT88, INSIG1, ITGA5, ITGB1, ITSN2, JAM3, JMY, KAT2B, KDM7A, KIAA0040, KIAA0513, KIAA1549, KLHL15, LAMP1, LAMP2, LAPTM4A, LEPROTL1, LHFPL2, LIMA1, LIMK1, LIN52, LITAF, LPIN1, LY6E, LYNX1, MAF1, MAP2, MAZ, MINDY3, MRAS, MTDH, MYBBP1A, MYEF2, NAB1, NAP1L4, NAV1, NCK2, NEK9, NF2, NHERF2, OSTM1, PABPC1, PAN3, PBX3, PCDH19, PDCD4, PDIA6, PDS5B, PELP1, PIBF1, PLEKHA5, PNRC2, POGLUT3, POLE3, POLR2A, POM121C, PPP2R1B, PPP3R1, PRKAB2, PSMA4, PXMP4, RAB11FIP1, RAB40B, RASA1, RB1CC1, RBM24, RBM7, RBMS2, RCN2, RESF1, RIOK3, RIT1, RRBP1, RSRC2, SCD, SEMA7A, SERINC3, SERPINE1, SESN1, SESTD1, SGCB, SGK1, SLC20A2, SLC6A6, SMIM14, SMIM19, SMPD1, SMTN, SNX8, SPOPL, SPTLC2, ST3GAL5, STAG2, STAT5B, STK4, STXBP6, SUSD6, SYNGR2, TANC1, TGFBR1, TGOLN2, THAP2, THRB, THY1, TM7SF2, TMEM181, TMEM245, TMEM43, TMX4, TNFAIP3, TNFRSF10D, TNKS2, TOGARAM1, TP53I3, TRIAP1, TRMT1L, TSC22D4, TTC21B, ULK1, UMAD1, UNC5B, UROS, VDAC1, VEZT, VGLL4, WDR37, YIPF6, YME1L1, YWHAZ, ZCCHC3, ZFP36L2, ZFYVE16, ZNF23, ZNHIT3, ZSWIM6, ZWILCH
